Source: Rummagene, which extracts columns of genes from supplementary tables. Genes are given as human symbols even where the study used another organism, and not in the table's order.

Genes (9): APEX1 APTX NTHL1 OGG1 PNKP TDP1 TFAM UNG XRCC1
Column: v1.xml-Table_3-Protein

Paper: PMC3834072
